Gene lists read by software from the paper's tables and supplementary files (Rummagene). Names were converted to human gene symbols, whatever the organism studied; row order is not kept.

Genes (19): SCN1A, SCN10A, CACNA1C, SCN4A, CACNA1S, CACNA1G, CACNA1H, CACNA1A, CACNA1E, SCN2A, CACNA1D, CACNA1F, SCN9A, SCN3A, SCN7A, CACNA1B, CACNA1I, SCN8A, SCN11A
Column: jmedgenet-2013-101917.nxml--Paralogue
Caption: SCN5A, 45 of the 122 novel missense variants (36.9%) were annotated with paralogue mutations (**table 3**)  Paralogue annotation of novel variants identified in SCN5AParalogueSCN1ACACNA1HSCN9ACACNA1ACACNA1FCACNA1CSCN4A

Genes (7): SCN9A, CACNA1C, CACNA1A, CACNA1F, CACNA1H, SCN1A, SCN4A
Column: jmedgenet-2013-101917.nxml--Unnamed_5

Paper: PMC3888601
